Source: Rummagene, which extracts columns of genes from supplementary tables. Genes are given as human symbols even where the study used another organism, and not in the table's order.

Genes (7): SIRT7, SIRT6, SIRT3, SIRT2, SIRT1, SIRT4, SIRT5
Column: WJEM-9-1.nxml--Sirtuin
Caption: In yeasts, four SIRs have been identified (SIR**1**)  Sirtuins localization and functionSIRT1SIRT2SIRT3SIRT4SIRT5SIRT6SIRT7

Paper: PMC6354076
